Paper: PMC4864041
Source: Rummagene, which extracts columns of genes from supplementary tables. Genes are given as human symbols even where the study used another organism, and not in the table's order.

Column: ijo-48-06-2399.nxml--Unnamed_0
Caption: MCF-12A by ethanol exposure are accepted markers for breast cancer in the clinical setting. **Table VII**  Genes used in clinical laboratory analysis of breast cancer and analyzed for gene expression in the soft agar selected cell (SASC) clones.aMKi67AURKABIRC5CCNB1MYBL2MMP11CTSL2GRB7ERBB2GSTM1CD68BAG1ESR1PGRBCL2SCUBE2
Genes (21): BAP1, MAX, RBBP7, RLF, PALB2, BRCA1, ERBB2, NBPF9, BRCC3, BRCA2, RIOX2, TPD52L2, NBPF14, MCAM, NBPF15, EHF, MYCBP2, NBPF10, NBPF3, NBPF1, NBPF11

Column: ijo-48-06-2399.nxml--Gene
Genes (13): BCL2, MYBL2, GRB7, BAG1, AURKA, SCUBE2, PGR, CTSV, CCNB1, MMP11, CD68, ERBB2, GSTM1

Column: ijo-48-06-2399.nxml--Gene_ID
Genes (15): CCNB1, GRB7, BCL2, MYBL2, ERBB2, SCUBE2, AURKA, BAG1, MMP11, CTSV, CD68, ESR1, GSTM1, PGR, BIRC5
